Paper: PMC10166181
Source: Rummagene, which extracts columns of genes from supplementary tables. Genes are given as human symbols even where the study used another organism, and not in the table's order.

Column: Table1.XLSX-Table_S2-id
Caption: Click here for additional data file
Genes (28): ABHD6 ADA ADAM8 AGRN ATP6V0A4 ATP6V1C2 BGN CACNG7 CCT2 CHGA CLVS2 DPP7 EEF1A2 FUCA1 GPC2 GPRASP1 LRP2 MTM1 NCAN NCF1 PAX2 PIGR PIK3CD SLC7A14 SPNS1 SRPX TINAG TRAF3IP3

Column: Table1.XLSX-Table_S3-PIGR
Caption: Click here for additional data file
Genes (2128): A2M A4GALT AAR2 ABAT ABCC1 ABCD3 ABCF1 ABHD10 ABHD12 ABHD14B ABHD17C ABHD3 ABLIM1 ABO ABT1 ACAA2 ACADM ACADS ACADVL ACAT1 ACAT2 ACBD3 ACD ACIN1 ACKR3 ACO1 ACO2 ACOT8 ACOX1 ACSM3 ACSS1 ACTA2 ACTR5 ACVRL1 ACY3 ADAM12 ADAM15 ADAM19 ADAM9 ADAMTS2 ADCK5 ADCY3 ADH1C ADH6 ADIPOR1 ADM ADNP ADORA2B ADRM1 ADTRP AEBP1 AFG3L2 AGAP3 AGO2 AGPAT5 AGR2 AGR3 AHCY AHCYL1 AHCYL2 AIP AKAP12 AKR1A1 AKR1B1 AKR1B10 AKR7A2 AKR7A3 ALAS1 ALDH1L1 ALDH2 ALDH3A2 ALDH6A1 ALDH9A1 ALG2 ALG5 ALKBH5 ALPK3 AMIGO2 AMOTL2 ANG ANGPTL2 ANKRD10 ANKRD27 ANKS4B ANKZF1 ANO10 ANO6 ANO9 ANP32B ANTXR1 ANTXR2 ANXA10 ANXA13 ANXA4 ANXA6 ANXA7 ANXA9 AOAH AOC1 AOC3 AP1M2 AP2B1 AP3B1 APCDD1 APEH APH1A APIP APLNR APMAP APOBEC1 APOBR APOD APOL1 APOL6 AQP1 AREG ARF3 ARF4 ARFGAP1 ARFGAP2 ARFGAP3 ARFIP1 ARFRP1 ARGLU1 ARHGAP23 ARHGAP39 ARHGDIB ARHGEF1 ARHGEF16 ARHGEF19 ARID3A ARL1 ARL14 ARL16 ARL4A ARL4C ARL6IP5 ARL8A ARPC3 ARRB2 ARV1 ASAP1 ASIC1 ASPN ASRGL1 ASS1 ASXL1 ATF4 ATF6B ATG4A ATG4B ATIC ATL3 ATN1 ATP10B ATP11A ATP11B ATP13A2 ATP1A1 ATP1B1 ATP2A3 ATP2C1 ATP6AP1 ATP6V0D1 ATP6V1A ATP6V1C1 ATP8A1 ATP8B1 ATP9A ATXN2L ATXN7L3 AURKA AVPI1 AXIN1 AXL AZIN1 B2M B3GALT5 B3GAT3 B3GNT2 B4GALNT2 B4GALNT4 B4GALT5 BACE2 BAD BAG6 BAK1 BAMBI BANF1 BAP1 BATF2 BAZ1B BCAM BCAP31 BCAS1 BCL10 BCL2L1 BCL2L14 BCL2L15 BCS1L BDH1 BGN BIK BIRC3 BLCAP BMP1 BMP2 BMP4 BOD1 BPNT1 BRAT1 BRD2 BRD7 BRI3BP BROX BSPRY BTBD1 BTBD6 BTN2A1 BTNL3 BTNL8 BYSL C11orf68 C11orf86 C12orf75 C1QBP C1R C1S C1orf115 C1orf21 C1orf210 C2CD4A C2orf72 C4BPA C4BPB C5orf15 C6orf136 C6orf15 C8orf33 C9orf152 CA12 CA2 CAAP1 CAB39 CAB39L CABLES2 CAD CALB2 CALD1 CALM1 CALR CAMK1D CAMK2D CAMK2N1 CAND1 CANT1 CAP1 CAPN2 CAPN5 CAPN9 CAPNS1 CAPRIN1 CAPS CAPZA1 CARD16 CARS2 CASP1 CASP10 CASP3 CASP5 CASP6 CASP7 CAST CAT CBFA2T2 CBR1 CBX1 CBX2 CBX3 CBX4 CBX6 CC2D1A CCDC124 CCDC167 CCDC34 CCDC47 CCDC6 CCDC80 CCL20 CCL21 CCL28 CCND1 CCNG1 CCNL2 CCRL2 CCS CCT6A CCT7 CD164 CD2 CD24 CD248 CD2BP2 CD3D CD44 CD63 CD81 CD93 CDC16 CDC34 CDC42 CDC42BPB CDC42EP1 CDC42EP5 CDC42SE2 CDC50B CDCA5 CDCP1 CDH11 CDH5 CDHR5 CDIP1 CDIPT CDK10 CDK5RAP1 CDK8 CDKN1A CDKN1B CDKN1C CDKN2A CDS1 CDV3 CDX1 CEACAM1 CEACAM5 CEACAM7 CEBPB CEL CEP250 CERCAM CERK CES3 CFDP1 CGREF1 CHAC2 CHCHD10 CHCHD2 CHCHD7 CHD6 CHLSN CHMP2B CHMP4B CHP1 CHRAC1 CHST14 CHST4 CHTF18 CIAO1 CIB1 CIRSR CIZ1 CKAP4 CLASRP CLCA1 CLCA4 CLCN3 CLCN7 CLDN1 CLDN12 CLDN15 CLDN2 CLDN7 CLEC11A CLEC14A CLIC5 CLINT1 CLK1 CLNS1A CLRN3 CLSTN3 CLTC CMAS CMBL CMPK1 CMTM3 CMTM4 CMTM6 CMTM7 CMTR1 CNBP CNDP2 CNN1 CNNM4 CNOT3 CNPY3 COL10A1 COL11A1 COL12A1 COL15A1 COL16A1 COL17A1 COL18A1 COL1A1 COL1A2 COL3A1 COL4A1 COL4A2 COL5A1 COL5A2 COL6A1 COL6A2 COL6A3 COL7A1 COL8A1 COL9A2 COL9A3 COMMD5 COMMD6 COMMD7 COMP COMT COPB1 COPG1 COPS3 COPS6 COPS8 COQ2 COQ9 CORO2A COX5A COX6A1 COX7A1 COX7C COX8A COXFA4L3 CPE CPNE1 CPNE7 CPSF1 CPSF4 CPXM1 CRABP2 CRAT CRB3 CREB3L1 CREBZF CRELD2 CRIP2 CRISPLD2 CRK CRNKL1 CRTC2 CRYM CS CSE1L CSNK1A1 CSNK1E CSTB CSTF1 CTDNEP1 CTDSP1 CTDSP2 CTHRC1 CTNNA1 CTNNBL1 CTSE CTSF CTSK CTSS CTSZ CUL4A CUTA CUX1 CWC15 CXCL1 CXCL11 CXCL12 CXCL17 CXCL2 CXCL3 CYB561D2 CYB5B CYB5R3 CYBRD1 CYP27A1 CYP2J2 CYP2W1 CYP3A5 CYP4F3 CYP4X1 CYSTM1 CYTH3 DACH1 DAP DAPP1 DAXX DAZAP1 DBN1 DCAF13 DCAKD DCN DCUN1D2 DDAH2 DDIT4 DDX18 DDX27 DDX56 DECR1 DEF8 DEGS2 DENND2D DGKZ DHCR24 DHRS9 DHX16 DHX32 DHX34 DHX35 DHX38 DIDO1 DKK3 DLAT DLD DLGAP4 DLST DMBT1 DNAJB2 DNAJC1 DNAJC15 DNAJC22 DNAJC5 DNM2 DNPEP DNTTIP1 DPEP1 DPM1 DPM2 DPP7 DPY30 DPYSL2 DPYSL3 DRAP1 DSC2 DSCC1 DSG2 DSN1 DTX3L DUOX2 DUOXA2 DVL1 DVL3 E2F1 E2F4 EBPL ECHS1 ECI2 EDAR EDEM1 EDEM2 EDEM3 EDNRA EEF1D EFEMP1 EFEMP2 EGFL7 EGLN3 EHD2 EHD4 EHF EHHADH EHMT2 EIF2AK1 EIF2S2 EIF3B EIF3D EIF3E EIF3H EIF4H EIF5B EIF6 ELF1 ELF3 ELF4 ELMO2 ELN ELOVL6 ELOVL7 EMC2 EMD EMILIN1 EMP2 ENDOD1 ENGASE ENO1 ENTPD5 ENY2 EPB41L1 EPB41L2 EPB41L4B EPDR1 EPHB3 EPS8L3 ERAP1 EREG ERF ERGIC1 ERGIC3 ERLIN1 ERN2 ERP44 ESAM ESF1 ETF1 ETFA ETHE1 ETNK1 ETV4 EVA1A EVPL EWSR1 EXOSC5 EXOSC8 F10 F2R F2RL1 FA2H FAM114A1 FAM162A FAM168B FAM20C FAM217B FAM3A FAM3D FAM91A1 FAR1 FAR2 FAS FBL FBLN1 FBLN2 FBN1 FBRS FBXL5 FBXO32 FBXO6 FCGBP FCGRT FCHO2 FDFT1 FDPS FEM1C FFAR4 FGFBP1 FGFR4 FH FHL1 FHL2 FHL3 FIBIN FILIP1L FITM2 FKBP10 FKBP9 FLNA FLNC FLOT1 FN1 FN3KRP FNBP4 FNDC1 FOS FOXA1 FOXA3 FOXO3 FOXP4 FOXQ1 FSTL1 FSTL3 FTL FUCA1 FUCA2 FUS FUT2 FUT3 FUT4 FUT6 FUT8 FZD10 FZD5 FZD7 G0S2 G3BP2 G6PD GAA GADD45B GAL3ST2 GALE GALM GALNT1 GALNT12 GALNT3 GALNT5 GALNT7 GAS1 GATA6 GATAD1 GBP3 GCH1 GCNT3 GDA GDI1 GDI2 GDPD5 GEM GFPT1 GGT5 GGT6 GGT7 GHDC GHITM GID8 GIGYF1 GIMAP2 GIPC2 GIT1 GJA1 GJA4 GLIS2 GLOD4 GLRX GLRX5 GLS GLTP GLUD1 GLUL GLYR1 GM2A GMDS GMEB2 GMFB GNA11 GNA12 GNA13 GNA15 GNAI2 GNAI3 GNAQ GNAS GNE GNG12 GNG4 GNL1 GNL3 GNPNAT1 GOLM1 GOLPH3L GOT1 GOT2 GPA33 GPAA1 GPC1 GPC3 GPD1L GPD2 GPI GPR143 GPR153 GPR15LG GPRC5A GPT GPX3 GPX4 GREM1 GRINA GRSF1 GRTP1 GSDMB GSE1 GSKIP GSPT1 GSR GSS GSTK1 GSTM4 GTF2F1 GTF2F2 GTF2IRD1 GTF3A GTF3C5 GTPBP4 GUCD1 GZMA HADH HADHA HADHB HCCS HCFC1R1 HDAC11 HDAC5 HECTD3 HEG1 HELZ2 HEPACAM2 HEPH HERPUD1 HEXB HEYL HGD HGH1 HHLA2 HIF1A HIGD1A HIGD2A HILPDA HIP1 HK1 HK2 HLA-A HLA-B HLA-DMB HM13 HMGB1 HMGB2 HMGCL HMGCR HMGCS1 HMGCS2 HNF4A HNRNPA2B1 HNRNPA3 HNRNPAB HNRNPD HNRNPDL HNRNPF HNRNPH3 HNRNPUL1 HOXB2 HOXB5 HOXB6 HOXD10 HOXD9 HS6ST1 HSD17B12 HSD17B4 HSF1 HSP90AB1 HSPA9 HSPB7 HSPD1 HSPG2 HSPH1 HTATSF1 HTRA1 HTRA3 HYAL1 HYAL2 IARS2 IBTK ICMT ID2 IDH1 IDH2 IDI1 IFFO2 IFI27 IFNGR1 IFT52 IGBP1 IGF1R IGF2BP2 IGFBP3 IGFBP4 IGFBP5 IL17RB IL18 IL22RA1 IL33 IL34 ILF3 IMMT INHBA INHBB INPP1 INPPL1 INSIG1 INTS1 INTS15 IP6K2 IPO5 IQCB1 IQGAP1 IQGAP2 IRAK1 IRF2 IRF3 IRS2 ISLR ITGA11 ITGA5 ITGA6 ITGB5 ITM2C ITPKC JAG1 JAG2 JAK1 JOSD1 JTB KANK2 KAT2A KBTBD2 KCNE3 KCNH2 KCNK1 KCNK5 KCNS3 KCTD20 KCTD9 KDELR3 KDF1 KGD4 KHK KHSRP KIF12 KIF13B KIF3B KLF10 KLF3 KLF4 KLHDC3 KLHL21 KLHL23 KLK1 KMT2B KPNA3 KRAS KRCC1 KREMEN1 KRI1 KRT20 KRT23 KRT80 L1CAM L1TD1 LACTB LAGE3 LAMA4 LAMA5 LAMB2 LAMC1 LAMP1 LAMTOR4 LAPTM4B LBH LCN2 LDB1 LDHA LDHD LDLR LDLRAD3 LDLRAP1 LEFTY1 LENG8 LENG9 LEPROTL1 LETM1 LFNG LGALS1 LGALS3 LGALS3BP LGALS4 LGALS9 LGMN LGR4 LIMA1 LIN7C LIPG LIPH LITAF LMAN1 LMNB2 LMO4 LMO7 LMOD1 LNX2 LOX LOXL2 LPAR5 LPCAT1 LPCAT4 LPIN3 LRCH1 LRG1 LRIG1 LRIG3 LRP1 LRP10 LRP3 LRR1 LRRC15 LRRC19 LRRC31 LRRC32 LRRC59 LRRC61 LRRC8A LSM14A LSM14B LSS LTBP1 LTBP2 LTBP3 LUC7L3 LUM LY6E LZTS2 MACC1 MAF1 MAFG MAFK MAGED2 MAGEH1 MAN2A1 MANBAL MAOA MAP1LC3A MAP2K1 MAP3K5 MAP4K4 MAP7D1 MAP7D2 MAPK14 MAPK6 MAPKAPK2 MAPRE1 MAT2B MBD2 MBNL2 MCAM MCCC2 MCFD2 MCM3 MCM7 MCU MCUR1 MDFI MDM2 ME1 ME2 MEA1 MECOM MED10 MED12 MED25 MED29 MED30 MED4 MEPCE MEST MEX3A MFAP2 MFAP4 MFGE8 MFSD2A MGAT5 MGLL MGP MGST1 MGST3 MICU1 MIER1 MIMS2 MKNK2 MLEC MLLT1 MLLT6 MLPH MLXIPL MME MMP11 MMP12 MMP14 MMP15 MMP2 MMP28 MMP9 MOB1A MOB3B MOCS3 MOGAT2 MOGAT3 MOGS MOSPD1 MOSPD3 MPC1 MPC2 MPDU1 MPHOSPH10 MPHOSPH8 MPP1 MPZL1 MPZL2 MRAP2 MRC2 MRFAP1L1 MRGBP MROH1 MRPL10 MRPL28 MRPL35 MRPL39 MRPL44 MRPL54 MRPL57 MRPS16 MRPS27 MRPS31 MS4A8 MSMO1 MST1R MTCH1 MTCL2 MTERF3 MTG2 MTHFD1L MTIF3 MTTP MTUS1 MUC1 MUC13 MUC17 MUC2 MUC4 MUL1 MXRA5 MXRA7 MXRA8 MYADM MYBBP1A MYBL2 MYC MYD88 MYL12A MYL12B MYL6B MYL9 MYO1A MYO1C MYO5B MYO7B MYRF NAA20 NAB2 NABP2 NAGA NAGLU NANS NAP1L1 NAP1L4 NAT1 NAT10 NAT14 NAT2 NAT9 NBL1 NCBP2 NCEH1 NCF4 NCK2 NCOA3 NCOA4 NCOA5 NCOA6 NCOA7 NCOR2 NCS1 NDFIP1 NDN NDRG2 NDRG3 NDUFA12 NDUFB4 NDUFC1 NDUFS1 NDUFS2 NDUFS4 NECAB3 NEK3 NELFCD NEO1 NES NEU1 NFKBIL1 NFKBIZ NHSL3 NID1 NKD1 NKD2 NME4 NMT1 NNMT NNT NOA1 NOL4L NONO NOP58 NOS2 NOSIP NOTCH1 NOTCH3 NOTUM NPDC1 NPRL3 NPTN NQO1 NR2F2 NR2F6 NR3C2 NRARP NRM NSMCE1 NSMCE2 NSRP1 NSUN5 NT5DC2 NUCLEOLIN NUDCD3 NUDT1 NUDT15 NUFIP1 NUMA1 NUP62 NXF1 NXN NXPE1 NXPE4 NXT1 OASL OBSL1 OCEL1 OCIAD2 OGFR OGT OLFM4 OLFML2B ORMDL2 OSBP OSBPL2 OSER1 OSTF1 OTUD5 OXA1L OXCT1 P4HB PABIR2 PABPC1 PABPC1L PACSIN3 PADI2 PADI3 PAF1 PAFAH1B2 PAFAH2 PAK1IP1 PALD1 PAN3 PANK3 PAPSS2 PAQR8 PARM1 PARP14 PARP3 PARP9 PATZ1 PBX2 PCBP4 PCCB PCED1A PCGF5 PCID2 PCIF1 PCMTD2 PCOLCE PCP4 PCSK1N PDAP1 PDCD4 PDCD6IP PDGFA PDGFB PDGFRB PDIA4 PDLIM4 PDLIM7 PDRG1 PDSS1 PDSS2 PDXDC1 PDZD8 PDZK1IP1 PEA15 PEBP1 PECAM1 PEPD PERP PES1 PF4 PFDN2 PFDN4 PFKFB2 PFKP PGAM1 PGCKA1 PGD PGM1 PGRMC2 PHB2 PHF1 PHF10 PHF2 PHF20 PHGR1 PHRF1 PIGT PIGU PIM1 PIP4K2B PIP5K1B PITPNA PJA1 PKDCC PKIB PKP1 PKP2 PLA2G12B PLA2G3 PLAC8 PLAGL2 PLAT PLAU PLBD1 PLCG1 PLEK2 PLEKHA4 PLEKHB1 PLEKHB2 PLEKHM2 PLEKHO2 PLGRKT PLOD3 PLS1 PLSCR1 PLTP PLVAP PLXNA1 PLXNB1 PM20D2 PMEPA1 PNN PNP PNPT1 POC1B PODXL POF1B POFUT1 POLDIP3 POLR1D POLR1E POLR2H POLR2J POLR2K POP7 POR POSTN PPA2 PPARG PPCS PPIC PPL PPP1CC PPP1R12C PPP1R14A PPP1R14B PPP1R14D PPP1R15A PPP1R18 PPP1R3B PPP1R3D PPP1R9B PPP2CA PPP2CB PPP2R5A PPRC1 PPT1 PQBP1 PRADC1 PREB PRELP PREP PRKAA1 PRKAR1B PRKCSH PRKDC PRMT5 PRNP PROM2 PROSER1 PROX1 PRPF19 PRPF31 PRPF6 PRPS1 PRR13 PRR14 PRRC2A PRRC2B PRRG4 PSMA5 PSMA7 PSMB10 PSMC3 PSMD12 PSMD4 PSME1 PSPC1 PSPH PTDSS1 PTGER4 PTGES PTGFRN PTK2 PTK7 PTP4A2 PTP4A3 PTPN1 PTPN12 PTPN18 PTPRH PTPRO PTRHD1 PUF60 PUS7 PVR PXDN QPCT QPRT QSOX1 QSOX2 RAB11A RAB11FIP3 RAB14 RAB15 RAB18 RAB1A RAB22A RAB25 RAB27A RAB27B RAB31 RAB32 RAB5B RAB9A RABEP2 RABEPK RAC2 RAD21 RAD23A RAE1 RAI14 RALGAPB RALY RAMP2 RAMP3 RANGAP1 RARRES2 RASA3 RBBP8NL RBM10 RBM26 RBM38 RBM39 RBM42 RBM47 RBM6 RBMX2 RBP1 RCBTB1 RCN1 RCN3 RDH11 RECQL4 REEP3 REG4 REN RER1 RETNLB RETSAT REXO4 RFC3 RFTN1 RGCC RGL2 RGS5 RHBDD2 RHBDF1 RHBDL2 RHEB RHOA RHOC RHOD RHPN1 RILP RING1 RIOK1 RIOK3 RIPK2 RNASE1 RNASE6 RNF113A RNF114 RNF135 RNF145 RNF186 RNF19B RNF216 RNF25 RNF40 RNF43 RNF44 RNF6 RNPEP RNPS1 ROMO1 RORC RP2 RP9 RPF2 RPIA RPL11 RPL14 RPL27A RPL30 RPL31 RPL35 RPL37 RPL37A RPL38 RPL39 RPL6 RPL7 RPL7L1 RPL8 RPN2 RPRD1B RPS11 RPS18 RPS19 RPS21 RPS24 RPS25 RPS27 RPS27A RPS27L RPS6KA1 RPS6KA3 RPS7 RPUSD1 RRP1 RRP7A RRP9 RRS1 RSL1D1 RTCB RTKN RXRB S100A10 S100A14 S100P SACK1B SACK1D SACK1E SACK1H SAE1 SAFB SAMD10 SAMD4B SAMD5 SAP18 SAPCD2 SARAF SART1 SBK1 SCAF1 SCAMP2 SCAP SCG5 SCML1 SCP2 SCRIB SCRN1 SCYL2 SDC2 SDC4 SDCBP SDHB SDHC SDHD SDR16C5 SEC24A SEC24D SEL1L SELENBP1 SEMA4B SEMA4C SEMA4G SEPHS1 SERINC1 SERINC3 SERP1 SERPINA1 SERPINB1 SERPINE2 SERPINF1 SERPING1 SERPINH1 SESN1 SESN2 SET SETD1A SF1 SF3A2 SF3B2 SF3B3 SF3B4 SF3B6 SFRP4 SFXN1 SFXN3 SGCB SGMS2 SGPP1 SGPP2 SH2D4A SH3BGRL2 SH3BGRL3 SH3D19 SH3GL1 SH3KBP1 SH3PXD2B SH3RF1 SH3RF2 SHARPIN SHKBP1 SHMT1 SHROOM3 SIAE SIRAL1 SIRPA SKA3 SKI SKIC2 SLC10A3 SLC11A2 SLC12A2 SLC12A9 SLC13A3 SLC17A5 SLC17A9 SLC18B1 SLC1A1 SLC1A5 SLC20A2 SLC22A3 SLC25A20 SLC25A24 SLC25A3 SLC25A4 SLC25A5 SLC27A2 SLC29A1 SLC2A1 SLC2A3 SLC2A4RG SLC30A5 SLC30A9 SLC35A1 SLC35A4 SLC35C1 SLC35D1 SLC35H1 SLC37A1 SLC39A13 SLC39A4 SLC39A5 SLC39A8 SLC39A9 SLC3A2 SLC40A1 SLC41A2 SLC44A2 SLC44A3 SLC44A4 SLC46A3 SLC4A2 SLC50A1 SLC52A2 SLC5A1 SLC5A6 SLC67A1 SLC6A6 SLC6A8 SLC7A1 SLC7A5 SLC9A1 SLC9A2 SLC9A8 SLCO2A1 SLCO4A1 SMAGP SMARCD1 SMC3 SMCO4 SMG5 SMG7 SMIM14 SMIM15 SMOX SMPDL3A SMPDL3B SMTN SMYD5 SNAI1 SND1 SNRNP200 SNRNP70 SNRPC SNRPD2 SNRPE SNTA1 SNTB1 SNX6 SNX7 SNX8 SOCS1 SOCS6 SOD1 SOD3 SORBS1 SORBS3 SOX4 SP6 SPARC SPARCL1 SPATA13 SPATA2 SPHK1 SPIDR SPIRE2 SPNS2 SPOCK1 SPPL2A SPRED1 SPSB1 SPTLC2 SPTSSA SRC SREBF1 SRF SRP14 SRPX2 SRRM2 SRRT SRSF6 SS18L1 SSB SSBP4 SSNA1 SSRP1 ST13 ST3GAL4 ST6GALNAC1 STAG2 STARD4 STAT3 STAT5B STAU1 STC2 STEEP1 STIP1 STK25 STK39 STK4 STMN3 STRN4 STX12 STX16 STX4 STYK1 STYXL1 SUCLG2 SULF1 SULF2 SULT1B1 SULT1C2 SUMO1 SUN1 SUPT20H SUPT5H SUPT6H SURF2 SURF6 SUSD3 SYAP1 SYMPK SYPL1 SYS1 SYT7 SYTL1 TACO1 TAF11 TAF13 TAF1C TAF4 TAF9B TAGLN TAPBP TBC1D16 TBC1D4 TBCB TBCC TBL1XR1 TBL3 TBXAS1 TC2N TCEA1 TCEA3 TCEAL4 TCF3 TCF7 TCF7L2 TCFL5 TCN2 TCOF1 TEAD3 TEAD4 TES TEX261 TFDP1 TFE3 TFF1 TFPT TFRC TGDS TGFB1I1 TGFBR2 TGIF2 TGM2 THBS2 THOC2 THOC6 THY1 THYN1 TIMM17A TIMP2 TIMP3 TIPARP TJAP1 TJP3 TLE1 TLE2 TLN1 TM4SF1 TM9SF3 TM9SF4 TMBIM6 TMC4 TMC5 TMCO4 TMED10 TMED2 TMED4 TMEM101 TMEM102 TMEM106C TMEM109 TMEM119 TMEM125 TMEM132A TMEM165 TMEM167A TMEM171 TMEM185B TMEM204 TMEM216 TMEM256 TMEM263 TMEM37 TMEM41B TMEM43 TMEM50B TMEM54 TMEM59 TMEM63A TMEM87A TMEM92 TMEM9B TMPRSS2 TMT1A TMTC4 TMX1 TMX2 TNFRSF11A TNFRSF12A TNFRSF17 TNFSF10 TNFSF13 TNFSF9 TNIP1 TNNC1 TNNC2 TNPO2 TNPO3 TNRC18 TNS1 TNS3 TOMM34 TONSL TOP1 TOP1MT TOR1B TOR3A TOR4A TP53I3 TP53RK TPD52 TPD52L2 TPI1 TPM2 TPM3 TPMT TPP2 TPX2 TRAF2 TRIM14 TRIM15 TRIM21 TRIM22 TRIM28 TRIM31 TRIM56 TRIP10 TRMT1 TRMT112 TRMT61A TRPC4AP TRPM4 TSC22D1 TSC22D4 TSN TSNARE1 TSPAN1 TSPAN12 TSPAN13 TSPAN15 TSPAN2 TSPAN3 TSPAN6 TSPAN8 TSPAN9 TSPO TSPYL2 TSR2 TSSC4 TST TTC19 TTC38 TTC39A TTI1 TTPAL TUBA1A TUBA1B TUBB2A TUBB6 TUBGCP3 TUFT1 TUG1 TXN2 TXNDC11 TXNDC17 TYMS U2AF2 U2SURP UAP1 UBAC2 UBALD1 UBE2C UBE2D2 UBE2D3 UBE2G1 UBE2J1 UBE2K UBE2L6 UBE2M UBE2Q2 UBE2V2 UBL4A UBR5 UBTD1 UBTF UBXN1 UCHL1 UCKL1 UCP2 UGDH UGP2 UGT2B15 UGT2B17 UGT8 ULK1 UPF1 UPF3A UPF3B UQCC1 UQCR10 UQCR11 UQCRC1 UQCRC2 UQCRFS1 UQCRQ USP11 USP36 USP39 USPL1 UTP14A VAMP3 VANGL2 VAPB VASN VAT1 VAV2 VCAN VDAC2 VEGFA VEGFB VILL VIM VNN1 VOPP1 VPS28 VPS29 VPS36 VPS37B VPS4B VPS72 VSIG2 VWA5A VWF WBP4 WDR46 WDR5 WFS1 WIF1 WIPI1 WIPI2 WNT11 WRNIP1 WSB2 WWC3 XAB2 XBP1 XDH XK XPNPEP1 XPNPEP2 XPO5 XPO6 XRCC1 YAP1 YARS2 YEATS4 YES1 YIPF5 YKT6 YPEL3 YTHDF1 YWHAB YWHAG ZBTB12 ZBTB2 ZBTB7C ZC3H13 ZC3H15 ZC3H18 ZC3H3 ZCCHC14 ZCCHC24 ZCCHC3 ZDHHC2 ZDHHC3 ZDHHC8 ZDHHC9 ZFAND1 ZFP91 ZFTA ZFTRAF1 ZG16B ZKSCAN1 ZMAT2 ZMIZ2 ZMYM2 ZMYND19 ZMYND8 ZNF251 ZNF282 ZNF3 ZNF316 ZNF335 ZNF385A ZNF503 ZNF581 ZNF598 ZNF623 ZNF629 ZNF672 ZNF706 ZNF830 ZNRF3 ZSWIM1

Column: Table1.XLSX-Table_S5-id
Caption: Click here for additional data file
Genes (7): GSR HEYL MOGS PODXL TRIP10 UCHL1 ZDHHC3
